Paper: PMC4268225
Source: Rummagene, which extracts columns of genes from supplementary tables. Genes are given as human symbols even where the study used another organism, and not in the table's order.

Column: v1.xml-Table_3-Immunostain
Genes (5): CD34, ERG, FLI1, KRT7, PECAM1
